Paper: PMC7657365
Source: Rummagene, which extracts columns of genes from supplementary tables. Genes are given as human symbols even where the study used another organism, and not in the table's order.

Column: 13148_2020_943_MOESM2_ESM.docx-1-IPA_Upstream_Regulators
Caption: Apabetalone target genes (> 20% change, p < 0.05 following a **4**)  Additional file 4–7. Additional file 4. Apabetalone’s gene targets in IPA® canonical pathways gene sets: Unstimulated control and DM2+CVD monocytes treated with apabetalone ex vivo. Additional file 5. Apabetalone’s gene targets that converge on IPA® upstream regulators: unstimulated monocytes treated with apabetalone ex vivo. Additional file 6. Apabetalone’s gene targets within IPA® canonical pathways: IFNγ stimulated monocytes treated with apabetalone ex vivo. Additional file 7. Apabetalone’s gene targets in IPA® upstream regulators gene sets: IFNγ stimulated control and DM2+CVD patient monocytes treated with apabetalone ex vivo
Genes (15): APP CSF2 EGR1 FN1 HMGB1 IFNG IL17A IL1B IRF6 MYD88 OSCAR RELA TICAM1 TLR4 TNF

Column: 13148_2020_943_MOESM2_ESM.docx-3-Unnamed_0
Genes (16): CD40LG CSF2 IFNA2 IFNB1 IFNG IFNL1 IL1B IL27 IL5 IRF5 IRF7 SPI1 STAT1 STAT2 TLR4 TNF
